Paper: PMC7323912
Source: Rummagene, which extracts columns of genes from supplementary tables. Genes are given as human symbols even where the study used another organism, and not in the table's order.

Column: v1.xml-Table_1-Target
Genes (5): SLC1A2, CD40, IL6, GAPDH, GFAP
